Paper: PMC12672594
Source: Rummagene, which extracts columns of genes from supplementary tables. Genes are given as human symbols even where the study used another organism, and not in the table's order.

Column: 431_2025_6646_MOESM1_ESM.docx-0-LQTS_7
Genes (7): ANK2 KCNJ2 SCN5A KCNQ1 KCNH2 KCNJ5 CACNA1C
